Gene lists read by software from the paper's tables and supplementary files (Rummagene). Names were converted to human gene symbols, whatever the organism studied; row order is not kept.

Genes (130): ABCE1, ACAD9, ACADSB, ACAT1, ACOT9, ADAR, ADRM1, ALDH18A1, AP1B1, AP2B1, API5, BAG6, BOLA2, CCAR2, CDK1, CDK4, CHORDC1, COPB1, COPB2, COPG1, CPD, CSDE1, CSE1L, CTNNB1, CUL2, CUL4B, DCTN1, DDOST, DSTN, EDC4, EEF1E1, EIF3CL, EIF3F, EIF3H, EIF3I, EMC1, EPPK1, ESYT1, FAF2, FLG, FLOT2, GALK1, GLRX3, GNAS, GTF3C4, HM13, HSD17B12, HSPH1, HUWE1, IGF2BP2, IGF2BP3, IMMT, ISOC2, KPNA4, LMAN2, MAPK1, MCM2, MCM4, MCM6, MEAK7, MPI, MRI1, MSH2, MT-CO2, MTREX, NNT, NPLOC4, NSUN2, NUP210, OAT, OSBP, PDHA1, PDLIM7, PFAS, PFKL, PFKP, PGM3, PLAA, POLA2, PPME1, PPP2R1A, PRMT1, PRMT5, PSMC3, PSMC6, PSMD1, PSMD12, PSMD13, PSMD14, PSMD3, PSMD4, PSMD6, PSMF1, PXN, PYGB, RAB21, RACK1, RAD23A, RAD23B, RANGAP1, RBM4, RECQL, RNF2, RPL6, RPN2, SFXN1, SLC16A1, SLC25A11, SLC2A3, SPCS2, SRM, SRP54, SSR4, STT3A, SUMO4, TARDBP, TM9SF2, TMEM65, TMPO, TOR1AIP2, TRMT6, UBE3A, UBXN7, UGGT1, UQCRC1, UQCRC2, VDAC3, VPS35, WAC, ZFR
Column: 41467_2017_1974_MOESM4_ESM.xlsx-Data_S1-Unnamed_2; 41467_2017_1974_MOESM7_ESM.xlsx-Data_S4-Supplementary_Data_4_Analysis_of_potential_E6AP_targets_based_on_their_frequencies_of_appearance_in_the_CRAPome_database
Caption: the OUT cascade of E6AP in the cell, we screened cell lines stably expressing xUba**1**  Supplementary Data 1

Genes (35): ACOX1, CASP3, CCDC124, CPPED1, DBN1, DDAH2, DNAJB11, EXOSC7, GPATCH4, H1-0, KPLCE, LACTB2, LRRFIP1, LYZ, MAPT, ME1, MECP2, NIF3L1, NIPSNAP3A, NUCB2, NUDT5, PDLIM3, PITHD1, PLRG1, PNISR, RABEPK, RSRC2, SRGAP2, TJAP1, TXNRD2, UNK, USP42, WARS2, WIPF2, ZNRD2
Column: 41467_2017_1974_MOESM8_ESM.xlsx-Data_S5-Unnamed_1
Caption: 34% in the CRAPome database (Supplementary Data 4). We verified that one of them, PRMT**5**  Supplementary Data 5

Genes (130): ABCE1, ACAD9, ACADSB, ACAT1, ACOT9, ADAR, ADRM1, ALDH18A1, AP1B1, AP2B1, API5, BAG6, BOLA2B, CCAR2, CDK1, CDK4, CHORDC1, COPB1, COPB2, COPG1, CPD, CSDE1, CSE1L, CTNNB1, CUL2, CUL4B, DCTN1, DDOST, DSTN, EDC4, EEF1E1, EIF3CL, EIF3F, EIF3H, EIF3I, EMC1, EPPK1, ESYT1, FAF2, FLG, FLOT2, GALK1, GLRX3, GNAS, GTF3C4, HM13, HSD17B12, HSPH1, HUWE1, IGF2BP2, IGF2BP3, IMMT, ISOC2, KPNA4, LMAN2, MAPK1, MCM2, MCM4, MCM6, MEAK7, MPI, MRI1, MSH2, MT-CO2, MTREX, NNT, NPLOC4, NSUN2, NUP210, OAT, OSBP, PDHA1, PDLIM7, PFAS, PFKL, PFKP, PGM3, PLAA, POLA2, PPME1, PPP2R1A, PRMT1, PRMT5, PSMC3, PSMC6, PSMD1, PSMD12, PSMD13, PSMD14, PSMD3, PSMD4, PSMD6, PSMF1, PXN, PYGB, RAB21, RACK1, RAD23A, RAD23B, RANGAP1, RBM4, RECQL, RNF2, RPL6, RPN2, SFXN1, SLC16A1, SLC25A11, SLC2A3, SPCS2, SRM, SRP54, SSR4, STT3A, SUMO4, TARDBP, TM9SF2, TMEM65, TMPO, TOR1AIP2, TRMT6, UBE3A, UBXN7, UGGT1, UQCRC1, UQCRC2, VDAC3, VPS35, WAC, ZFR
Column: 41467_2017_1974_MOESM7_ESM.xlsx-Data_S4-Unnamed_1
Caption: 2 of the 130 E6AP targets identified by OUT have a frequency higher than 3**4**  Supplementary Data 4

Paper: PMC5738348
